Paper: PMC13562237
Gene lists read by software from the paper's tables and supplementary files (Rummagene). Names were converted to human gene symbols, whatever the organism studied; row order is not kept.

Column: Table_1.DOCX-11-Cluster_ID
Genes (8): C12orf57, C7, C4A, C6, C3, C2, C9, C5
